Source: Rummagene, which extracts columns of genes from supplementary tables. Genes are given as human symbols even where the study used another organism, and not in the table's order.

Genes (1401): A1CF ABAT ABCA8 ABCB9 ABCC6 ABHD14B ABL2 ABLIM1 ABLIM2 ABR ABTB1 ACACB ACADS ACAN ACAP3 ACE ACOX2 ACTN3 ACTR8 ACY3 ADAM11 ADAM23 ADAMTS1 ADAMTS2 ADAP1 ADAP2 ADCY4 ADCY8 ADCY9 ADGRB1 ADGRD1 ADGRG1 ADGRL1 ADGRL3 ADPRS ADSL AFP AFTPH AGAP1 AGO3 AGPAT2 AHDC1 AHNAK2 AHRR AIRE AK8 AKAP13 AKAP19 AKR1D1 AKT2 ALDH1A2 ALDH1L1 ALDH3B1 ALK ALKBH4 ALOXE3 ALPK2 ALX1 ALX3 AMBRA1 AMOTL1 ANGPT1 ANGPTL6 ANKFY1 ANKRD11 ANKRD13C ANKRD24 ANKRD30A ANKRD30BL ANKRD31 ANKRD34C ANO3 ANO7 ANTXR1 ANXA2 APBA1 APBA2 APCDD1 APLP2 APOL3 APOL5 AQP12A AQP6 ARAP1 ARHGAP15 ARHGAP21 ARHGAP22 ARHGAP26 ARHGAP45 ARHGEF10 ARHGEF11 ARHGEF17 ARHGEF2 ARHGEF37 ARID3A ARK2C ARL8B ARMC3 ARMC5 ARPC1A ARRDC1 ARSG ASAP2 ASB10 ASH1L ASIC2 ASPG ASPSCR1 ASRGL1 ASTN1 ASTN2 ATE1 ATN1 ATP2C2 ATP6V1E1 ATP6V1G1 ATP8B3 ATP9A AURKA AUTS2 B3GNT4 B9D1 BABAM2 BACH1 BAG6 BAIAP2L1 BATF BATF2 BAZ2B BCAS4 BCAT1 BCL11B BCL2 BCL2L2 BCR BDNF BFSP2 BHMT2 BID BIN1 BIRC6 BLTP3B BMAL2 BMERB1 BMPER BMPR1B BRD9 BRF1 BRINP3 BRSK1 BTBD3 BTNL9 C17orf58 C18orf63 C19orf25 C3AR1 C3orf18 C5orf52 CA10 CABP1 CACFD1 CACNA1C CACNB4 CACNG8 CACTIN CADPS2 CAGE1 CALCOCO2 CALN1 CAMK1D CAMK2B CAMK4 CAMKK1 CAP1 CAPG CAPN13 CAPN5 CAPZB CARD11 CASZ1 CATSPERD CBFA2T3 CCDC125 CCDC158 CCDC57 CCDC6 CCDC86 CCDC88C CCNJL CCNY CCR6 CCSER1 CD22 CD226 CD247 CD36 CD6 CD72 CD9 CD96 CDADC1 CDC42BPB CDH1 CDH10 CDH12 CDH15 CDH18 CDH22 CDH23 CDH4 CDH8 CDK19 CDK8 CDT1 CEACAM21 CELF4 CELSR1 CEMIP CEP15 CERK CES3 CFAP251 CFAP298 CFAP300 CFAP74 CFAP77 CGNL1 CHD5 CHIT1 CHLSN CHMP6 CHN1 CHRM3 CHST1 CHST11 CHST15 CIB3 CIMIP6 CIMIP7 CLASP1 CLCNKB CLEC16A CLHC1 CLIC4 CLK2 CLN8 CLSPN CLSTN1 CLTB CLU CMIP CMTM5 CNGA3 CNNM3 CNNM4 CNOT1 CNTN4 CNTNAP2 CNTNAP3 CNTNAP3B COA8 COBL COG5 COL11A2 COL14A1 COL16A1 COL18A1 COL22A1 COL23A1 COL25A1 COL26A1 COMMD1 CORIN CORO1B CPAMD8 CPPED1 CPSF3 CPT1A CREB1 CREBBP CRHR1 CRISP2 CRLF1 CRMP1 CROCC CRTAC1 CRTC3 CRYL1 CSF1R CSMD1 CSPG5 CSRNP1 CSRP2 CSTPP1 CTBP2 CTIF CTNNA1 CTNNA2 CTNNA3 CTNS CTTN CUEDC1 CUX2 CXXC5 CYP4Z1 CYSTM1 CYTH1 CYTIP D2HGDH DAB2IP DACH1 DACT2 DAPK1 DAPK2 DARS2 DCN DCTN1 DCUN1D2 DDX54 DDX56 DEGS2 DENND1A DENND2A DGKA DGKG DGKZ DGLUCY DGUOK DHX32 DIS3L2 DLG2 DLGAP1 DLGAP2 DLGAP4 DNAAF1 DNAH10 DNAH2 DNAI3 DNAI4 DNAJB4 DNAJB5 DNAJB6 DNAJC6 DNER DOC2B DOCK3 DOCK4 DOCK5 DOCK6 DOK2 DPEP1 DPH7 DPP10 DPP6 DPPA4 DPYS DRC1 DRC7 DRC9 DSCAM DSCAML1 DTHD1 DTX1 DUS2 DUSP4 DUX4 DYSF DYTN EAF1 EBF1 ECE1 ECE2 EDIL3 EFCAB13 EFHB EFNA5 EGFL7 EGFR EHD1 EIF4B ELAVL2 ELAVL3 ELL2 ELMO1 ENG ENO3 EPB41 EPB41L1 EPB41L2 EPB41L3 EPHA10 ERCC1 ERG ESPN ETV6 EVC EVX2 EXD3 EYA2 EYS FADS2 FAM131B FAM131C FAM169A FAM171A2 FAM174B FAM178B FAM219A FAM228A FANCL FANK1 FAT1 FBLN1 FBRSL1 FBXL18 FBXL19 FBXL7 FBXO2 FBXO25 FBXO32 FBXW4 FCHO1 FDXR FERMT3 FGF18 FGF21 FHAD1 FHIT FHL2 FIS1 FKBP6 FKRP FLI1 FLYWCH1 FMN2 FNBP1 FNDC3B FOXA3 FOXN3 FOXP1 FRMD4A FRYL FXN FXYD3 GABBR2 GABRA2 GABRB1 GABRG3 GAK GALNS GALNT11 GALNT13 GALNT18 GALNT2 GALNT9 GALNTL6 GARNL3 GAS2L2 GAS6 GATA4 GATD1 GATD3 GBE1 GCGR GCNT2 GCSAML GFI1B GFRA3 GGA1 GGTA1 GLB1L GLB1L2 GLI3 GLIPR2 GLUL GLYCTK GMPR GNA14 GNAO1 GNAS GNG7 GNPAT GOLM1 GOLT1A GPA33 GPBP1 GPC5 GPM6A GPR137B GPR78 GPRC5B GPRIN1 GPSM1 GRAMD4 GREM1 GRIA2 GRID2IP GRIK4 GRIK5 GRIN2B GRK5 GRM2 GRM4 GSC2 GSDMD GSDME GSE1 GSN GTF2F2 GTF2H3 GTF2IRD1 GTF3C1 GUK1 HABP2 HAND2 HCN2 HDAC4 HELZ HHAT HHIPL1 HIP1 HIPK2 HIVEP1 HIVEP2 HIVEP3 HK2 HLCS HMGCLL1 HMOX2 HNF1A HNRNPA1L2 HNRNPC HOXB3 HPN HPS1 HPS3 HS3ST3B1 HS6ST1 HSF1 HSP90AB1 HSPA12A HTR3B HTRA3 HYAL1 HYCC2 HYDIN IFFO1 IFFO2 IFT22 IGF1R IGF2BP2 IGFBP5 IGHMBP2 IGSF10 IGSF9B IHO1 IKBKE IL10RB IL12RB2 IL27RA IL34 IL4I1 IL6ST ILKAP IMMP2L INF2 INPP5D INPP5F INTS9 IP6K3 IPPK IQCE IQSEC3 IQUB IRF2 IRF4 IRX2 IRX4 ISG20 ISM1 ITGA11 ITGA9 ITIH5 ITPK1 JAKMIP1 JAM3 JAZF1 JCAD JPH3 JUP KANSL1 KAZN KCNA4 KCNAB2 KCND2 KCND3 KCNG3 KCNG4 KCNH3 KCNIP1 KCNJ1 KCNK2 KCNN1 KCNQ1 KCNQ2 KCNQ3 KCNQ4 KCNT1 KCTD1 KDM4B KIAA0319L KIAA1217 KIAA1671 KIF17 KIF1A KIF1B KIF26B KIRREL2 KIRREL3 KLC1 KLF11 KLHL12 LAG3 LARGE1 LARP4 LCN2 LCP2 LDLRAD3 LGR6 LHPP LHX3 LHX4 LHX8 LHX9 LIF LIG1 LILRA6 LIMS1 LIPA LIX1 LMAN1L LMCD1 LONRF2 LOXL4 LPXN LRMDA LRP1 LRP11 LRP3 LRRC25 LRRC27 LRRC31 LRRC43 LRRC4C LRRC75A LRRK1 LSM12 LSP1 LTBP1 LTBP3 LUC7L LUZP1 LY6K LYPD2 MACF1 MACO1 MACROD1 MAD1L1 MAD2L2 MAFG MAGI1 MAGI2 MAJIN MAML3 MAN1C1 MAP2K5 MAP3K13 MAP3K6 MAP3K8 MAP4K4 MAP6D1 MAP7 MAPKAP1 MARCHF2 MARK3 MARK4 MAST3 MAST4 MBNL2 MBP MBTPS1 MCC MCF2L MDFIC MDN1 MECOM MED12L MED19 MEF2B MEGF6 MEIOC MEIS1 MEIS3 METRNL METTL24 METTL27 MGAT4B MGAT5B MGLL MGRN1 MICALL1 MICU2 MIPEP MIS18BP1 MIXL1 MKRN1 MLC1 MLLT1 MMD2 MMP23B MMP28 MN1 MOB2 MOB3A MOG MOGAT3 MORN1 MOV10L1 MPND MPO MPPED2 MRAS MRI1 MRPL24 MSH3 MSI2 MTA3 MTAP MTCL1 MTF1 MTHFD1 MTHFD1L MTHFR MTSS1 MUC4 MUC5B MUC6 MYADM MYBL2 MYG1 MYH11 MYH9 MYL5 MYLK MYO15A MYO1D MYO1E MYO5B MYO5C MYO6 MYO7A MYT1L NALF1 NANOS3 NARS2 NAT16 NBEA NCAM1 NCAM2 NCDN NCK2 NCOA5 NCOR1 NCOR2 NCS1 NDUFA10 NDUFS4 NECTIN2 NEK6 NEURL1B NF2 NFASC NFIA NFIB NFIC NFIX NIBAN2 NIBAN3 NINJ2 NINL NKAIN3 NKX6-1 NLRP6 NOCT NOD1 NOL9 NOMO3 NOTCH1 NPAS2 NPDC1 NPHP4 NPRL2 NPTX2 NR2F1 NR2F2 NR5A2 NRG1 NRG2 NRG3 NRP1 NRXN1 NRXN2 NRXN3 NTF3 NTM NTN1 NTRK2 NTRK3 NTSR1 NUP210L NXPH1 OAT OLFM2 OPCML OPRL1 OPRM1 OSBPL10 OSBPL1A OSR1 OTX2 P2RX1 P2RX4 P2RY6 PABPC1L PACS1 PACS2 PAFAH1B1 PAH PALLD PALM PALM2AKAP2 PAPPA2 PAQR3 PAQR5 PARD6B PARM1 PARP10 PARP3 PARVG PAX3 PAX9 PBX1 PC PCDH15 PCDHGA1 PCGF3 PCNX2 PCSK2 PDE10A PDE1C PDE2A PDE4C PDE9A PDGFB PDGFRA PDIA4 PDPK1 PDXDC1 PDXK PDZD2 PEAR1 PEBP4 PEPD PER3 PFKP PHACTR3 PHACTR4 PHAX PHF21B PHF23 PHOX2B PHRF1 PI4KA PIEZO1 PIEZO2 PIK3CB PIK3CD PIK3R3 PIK3R5 PIK3R6 PILRB PIP4K2A PITX1 PITX2 PIWIL3 PIWIL4 PKD1 PKN2 PKNOX2 PLAT PLCL1 PLEC PLEKHA7 PLEKHB2 PLEKHF1 PLEKHG5 PLEKHG6 PLEKHH3 PLOD1 PLPP3 PLVAP PLXNA4 PLXNB2 PMEPA1 PMM1 PMS2 PNKD PNLIP PNMA2 PNPLA1 POU2F2 PPARG PPARGC1A PPARGC1B PPFIA1 PPFIA3 PPFIBP1 PPIP5K1 PPM1F PPM1J PPM1K PPP1CB PPP1R13B PPP1R14A PPP2R2A PPP2R2C PPT1 PRDM11 PRDM14 PRDM15 PRDM16 PRDM4 PRDM6 PRELID3A PREX1 PREX2 PRKAG2 PRKCA PRKCH PRKCQ PRKCZ PRKG1 PRKN PRMT8 PRORP PROS1 PRPH2 PRR20D PRRT1 PRRT4 PRRX2 PRSS3 PSAP PSD2 PSD3 PSMB7 PSPC1 PSPH PTDSS2 PTGER1 PTGR1 PTGS1 PTGS2 PTH1R PTK2 PTK7 PTPRH PTPRJ PTPRN2 PTPRO PTPRS PWWP2B PXDC1 PXDN R3HDM1 RAB10 RAB11FIP4 RAB31 RAB3B RAB40C RABGAP1 RABGAP1L RAD51B RAD9B RADIL RAI1 RALGDS RAMP1 RANBP17 RAP1GAP2 RAPGEF3 RARRES1 RASA4 RASA4B RASD2 RASGEF1C RASGRF1 RASGRF2 RASSF5 RASSF8 RAVER1 RBFOX1 RBMS3 RBP7 RBPMS RBPMS2 RCAN1 RCC1 RCC2 RCOR3 RERE RFX2 RGMA RGPD8 RGR RGS12 RGS20 RGS3 RHBDL3 RHOA RICTOR RIMBP2 RIN2 RIN3 RIPOR3 RIT2 RMI2 RMND5A RND2 RNF103-CHMP3 RNF11 RNF121 RNF130 RNF150 RNF166 RNF17 RNF170 RNF220 ROBO2 ROBO3 RPGRIP1 RPH3AL RPS24 RPS6KA2 RPTOR RRAGD RRAS RUBCN RUSC2 RXRA RYR1 RYR2 SAE1 SAFB SAMD1 SAMD11 SAMD4A SATB1 SATB2 SBNO1 SBNO2 SCN1B SCP2 SDCCAG8 SDHB SDK1 SDK2 SEC14L5 SEC61A1 SELENOW SEMA3D SEMA6A SEMA6C SEMA6D SENP2 SENP5 SEPTIN10 SEPTIN9 SERPINB8 SET SFI1 SFMBT2 SFT2D1 SGCZ SH2D4B SH3PXD2A SHANK2 SHC2 SHH SHISA4 SHISA5 SIAH1 SIL1 SIM1 SIN3B SIPA1L3 SIRPA SKI SKP2 SLC12A5 SLC12A7 SLC1A4 SLC1A7 SLC22A11 SLC22A14 SLC24A3 SLC25A33 SLC25A45 SLC29A4 SLC2A12 SLC2A3 SLC37A1 SLC38A1 SLC39A11 SLC4A5 SLC4A7 SLC7A2 SLC9A9 SLCO1B3 SLCO3A1 SLIT1 SLIT3 SMAD3 SMAD6 SMAD7 SMIM1 SMIM17 SMO SMOX SMYD3 SNAI1 SNTB1 SNTB2 SNTG2 SNX10 SNX6 SNX9 SORBS1 SORBS2 SORCS2 SOX17 SOX6 SP9 SPDEF SPHKAP SPIDR SPIRE2 SPNS2 SPOCD1 SPON1 SRC SREBF1 SRF SRGAP2C SRL SRSF5 SSBP3 SSPN ST13 ST14 ST3GAL3 ST3GAL4 ST6GAL2 ST6GALNAC3 ST8SIA3 STARD13 STAU1 STEAP1B STIL STIP1 STK10 STK24 STPG1 STX8 STYK1 SULF1 SUN2 SUSD3 SVIL SYCP2L SYN3 SYNDIG1 SYNE1 SYNPO SYNRG SYT10 SYT7 TAB2 TACC1 TACC2 TAFA2 TAFA5 TAL1 TANGO2 TAOK3 TBATA TBC1D1 TBC1D22A TBC1D3 TBX1 TBX15 TBX21 TBX4 TCEA2 TCF12 TCF25 TCF3 TCF4 TCF7L1 TCHP TCP11L1 TEAD2 TEAD3 TECR TELO2 TENM2 TENM3 TENM4 TESPA1 TET3 TEX30 TFAP2B TFDP2 TGFB2 TGFB3 TGM4 THOC1 THRA THSD4 TJP1 TJP3 TK2 TLE2 TLK1 TLK2 TLN1 TMBIM6 TMC1 TMC7 TMEFF2 TMEM107 TMEM131 TMEM131L TMEM163 TMEM177 TMEM201 TMEM229B TMEM232 TMEM236 TMEM259 TMEM40 TMEM63A TMEM92 TMF1 TNFRSF8 TNFRSF9 TNIK TNK2 TNRC6B TNS1 TNS2 TNS3 TOLLIP TOM1L1 TP53BP1 TPCN1 TPD52L2 TPST1 TPTE TRAPPC10 TRAPPC9 TRERF1 TRIM25 TRIM54 TRIP4 TRPC7 TRPM3 TRPM4 TRPV3 TSC22D4 TSPAN11 TSPAN16 TSPAN4 TTC28 TTC34 TTC7B TTF1 TTLL12 TTYH1 TUBA1C TUBB3 TVP23A TVP23C-CDRT4 TWIST2 TXNDC9 UBASH3B UBE2K UBE4B UBLCP1 UGCG UMODL1 UNC13C UNC45B UNC5B UNC80 UNKL UQCC4 USP39 USP7 UST UXS1 VAV2 VCF1 VDAC1 VDR VEZT VGLL2 VIPR2 VSX2 VTCN1 VWA1 VWA3A VWA5A VWF WDFY1 WDR1 WDR27 WDR82 WFDC1 WNT6 WNT7B WSCD2 WWC1 XKR7 XPR1 XRCC3 XRN2 XRRA1 XXYLT1 XYLT1 YWHAE ZBTB16 ZBTB37 ZBTB7A ZBTB7B ZBTB7C ZC3H3 ZC3HAV1 ZEB2 ZFHX3 ZFP42 ZFPM1 ZFYVE21 ZFYVE9 ZGLP1 ZGPAT ZIC1 ZIC4 ZIC5 ZMIZ1 ZMYND8 ZNF232 ZNF263 ZNF274 ZNF331 ZNF385D ZNF395 ZNF398 ZNF423 ZNF521 ZNF536 ZNF578 ZNF587 ZNF589 ZNF595 ZNF606 ZNF613 ZNF618 ZNF653 ZNF746 ZNF787 ZNF791 ZNF862 ZNF880 ZNF91 ZNF99 ZNRF1 ZNRF3 ZPLD1 ZSWIM5 ZYG11A
Column: supp_tables_ddaa033.xlsx-supp_table_2-Unnamed_51
Caption: reads and provided coverage for 3.6 to 3.7 million CpG sites in each sample (**Supplementary Table 1**)  Click here for additional data file

Genes (111): ABAT ABCA13 ACAP3 ADCY4 ALDH1A2 ASZ1 BRINP1 BTBD3 CACNA1B CFAP65 CHRM5 CKMT1A CKMT1B CNGA3 CRISP2 CSPG5 DGKA DHX32 DNAJC6 DUSP4 DUX4 EDNRA FAM131B FANK1 FDXR FOXD4L6 GABRA2 GATA4 GCM2 GPR78 GPSM1 GRIA2 GRM2 HIF3A HIVEP3 HPS3 HTR1E ID4 INPP5J IRAG1 ITPRIPL2 KAZALD1 KCNJ6 KCTD11 LAG3 LHX8 LRRC25 LSP1 LY6K LYPD6 MARCHF11 MIDEAS MYF5 NBPF20 NEUROD4 NFIX NOSTRIN NPRL2 NR2F2 NRG1 OPRL1 PAX3 PDIA2 PER3 PEX5L PHKG1 PHLDA3 PITX2 PLEKHG5 PLXDC2 POGK PTGS1 PTK6 RAD52 RASL10A RGS3 ROBO2 RUBCNL SAMD14 SCG3 SCGN SLC17A7 SLC34A3 SLC35F4 SMG6 SOX9 SPEG SPTBN4 SREBF1 STPG1 SYCP1 TAFA4 TBX5 TCL1A TDRD10 TFAP2D TMC7 TMEM185B TMX1 TNK2 TPP1 TPTE TRIL UBE2V1 UTS2 UXS1 VARS2 VAV2 ZIC1 ZNF540 ZYG11A
Column: supp_tables_ddaa033.xlsx-supp_table_2-Unnamed_52
Caption: reads and provided coverage for 3.6 to 3.7 million CpG sites in each sample (**Supplementary Table 1**)  Click here for additional data file

Genes (92): ACSF3 ALDH1L1 AMZ1 ANKH APC2 ATP5F1D ATP8B3 BHLHE41 BIN1 CAMK2N2 CCDC9B CCNL2 CDKN2A CELF4 CHD5 CIROZ CLYBL CPLX1 CTSD CYB561 DHDDS EFNB2 ETNK2 FAIM2 FAM124B FIGNL2 FOXF1 FRAT2 FZD9 GBGT1 GLI2 GPT2 GRIN2C HAND2 HEG1 INAFM1 KBTBD11 KCNIP3 KCNJ15 KCTD1 KLF2 LMO1 LRRC27 MACF1 MAPK8IP3 MLC1 MS4A15 MSI1 MST1 NAT16 NFATC1 NMT1 OPRM1 OTUD7A OTUD7B PAN2 PARP16 PAX1 PDLIM4 PHACTR1 PHF21A PITPNM2 PITX1 PKIG RAB11FIP3 RAB36 RAPGEF3 RASD1 RNF224 ROBO3 SDK1 SFRP1 SLC11A1 SLIT1 SOX12 SOX18 SOX4 SP8 STARD3 TAF12 TENM4 TLX2 TMEM107 TMEM119 TMEM88 TNFAIP2 TSSK6 UNC5B UNKL VWA1 ZEB2 ZNF589
Column: supp_tables_ddaa033.xlsx-supp_table_2-Unnamed_53
Caption: reads and provided coverage for 3.6 to 3.7 million CpG sites in each sample (**Supplementary Table 1**)  Click here for additional data file

Genes (538): A2ML1 ABCB9 ABHD14B ABLIM1 ABR ACACB ACE ACOX2 ACSF3 ADAM30 ADAMTS1 ADAP1 ADCY4 ADGRG1 ADRA2A AGAP1 AHDC1 AK8 AKAP19 AMER2 AMZ1 ANGPTL6 ANKRD30BL ANKRD9 ARHGAP15 ARHGAP22 ARHGAP26 ARHGEF2 ARHGEF37 ARMC3 ASH1L ASIC2 ASZ1 ATN1 ATP5F1D AURKA AUTS2 B9D1 BABAM2 BACH1 BAIAP2L1 BATF BATF2 BCAS4 BIN1 BTBD3 BTNL9 C17orf58 CACFD1 CACNA1B CACNA1C CACNG8 CACTIN CAMKK1 CAP1 CAPN13 CAPZB CASKIN1 CASZ1 CATSPER1 CBFA2T3 CBY3 CCDC106 CCDC57 CCNL2 CCNY CD68 CDH1 CDH15 CDH22 CDH23 CDH4 CELF4 CELSR3 CFAP300 CFAP77 CGNL1 CHD5 CHLSN CHMP6 CHRM3 CHST1 CHST11 CHST15 CIMIP6 CLSPN CLU CLYBL CMYA5 CNGA3 CNNM3 CNTN4 CNTNAP2 COL11A2 COL16A1 COL22A1 COL23A1 COL26A1 COL4A1 CRACDL CRHR1 CSMD1 CSPG5 CSRNP1 CTIF CTNNA2 CTTN CUEDC1 CYB561 CYP4Z1 DAB2IP DAPK1 DCHS2 DCTN1 DCUN1D2 DDX54 DDX56 DEGS2 DHX32 DIS3L2 DLGAP1 DNAAF1 DNAH10 DNAH3 DNAJB4 DNAJC6 DOC2B DOK2 DPEP1 DPYS DRC1 DSCAML1 DTHD1 EDNRA EFHB EGFR ELAVL3 ELL2 EPHA10 ERCC1 ESRP1 EVX2 EYA2 FADS2 FAIM2 FAM124B FAM131B FAM169A FAM178B FAM228A FGF18 FHAD1 FHL2 FIGNL2 FKRP FOXA3 FOXD3 FOXD4 FOXD4L1 FOXD4L5 FOXF1 FOXP1 FRAT2 FUT3 FZD10 GAK GALNS GALNT11 GALNT13 GALNT9 GALNTL6 GAS2L2 GATA4 GATA6 GCSAML GJD4 GLB1L GLIPR2 GLYCTK GNA14 GNAO1 GNG7 GPR62 GPRIN1 GRIA2 GRM2 GSC2 GSDMD GSDME GSN GTF2IRD1 GUK1 HABP2 HAND2 HHAT HIPK2 HNRNPA1L2 HPN HPS1 HS3ST3B1 HSPA2 HYCC2 ID4 IGF2BP2 IHO1 IL10RB IL17REL IL20RB IMMP2L INF2 INPP5D IP6K3 IQCE IQUB IRF2 IRF4 IRX2 IRX4 ISG20 ITGA11 ITPK1 JUP KAZALD1 KCNA3 KCNA4 KCNA7 KCNAB2 KCND2 KCNG3 KCNIP3 KCNJ1 KCNK3 KCNQ2 KCNQ4 KCNS1 KLHDC8B LAG3 LCP2 LDLRAD3 LHPP LIMD1 LIMS1 LMCD1 LMO1 LOXL4 LRRC27 LRRC31 LRRC4C LTBP1 LYPD2 LZTS3 MAJIN MAML3 MAN1C1 MAPK8IP3 MARCHF11 MAST3 MBTPS1 MCF2L MECOM MED12L MED19 MEGF6 MEIOC MEIS3 METTL24 MFRP MGAT4B MGLL MIDEAS MIPEP MKRN1 MLC1 MLNR MMP28 MN1 MOG MRI1 MS4A15 MSI2 MST1 MUC4 MYF5 MYO5C NANOS3 NARS2 NCDN NCK2 NCOR1 NCOR2 NDUFS4 NECTIN2 NEURL1 NEURL1B NF2 NFIA NFIX NHLRC1 NKX6-1 NKX6-2 NOD1 NOSTRIN NOTCH1 NR2F2 NRG2 NRP1 NRXN2 NTRK2 NXPH1 OLFM2 OPRL1 OSBPL10 OSR1 OTUD7A PALM2AKAP2 PARP10 PARP3 PARVG PAX1 PAX3 PAX9 PBX1 PCDHB12 PCGF3 PDE1C PDGFB PDLIM4 PDXDC1 PDZD2 PEX5L PFKP PHACTR1 PHF21A PHOX2B PIEZO1 PIK3CD PITX1 PLEKHF1 PLEKHG6 PLPP3 PLXDC2 PNPLA1 PPARGC1B PPM1J PPM1K PPP1CB PPP2R2A PPT1 PRDM15 PRDM16 PRDM4 PREX1 PROS1 PRPH2 PRRT1 PSPH PTGS1 PTPRN PTPRO PXDC1 RAB31 RAD51B RAD52 RAI1 RALGDS RAMP1 RAP1GAP2 RARRES1 RASA4 RASA4B RASD2 RASGEF1C RASSF8 RBFOX1 RBP7 RBPMS RGS12 RGS20 RGS3 RHBDL3 RIN2 RIN3 RIPOR3 RND2 RNF11 RNF170 RNF220 ROBO2 ROBO3 RPGRIP1 RPS6KA2 RPTOR RRAGD RUBCN RXRA RYR1 SAMD14 SBNO2 SDCCAG8 SDK1 SEC14L5 SEMA6A SERPINF1 SFMBT2 SFRP1 SH2D4B SHH SHISA4 SIPA1L3 SKP2 SLC12A5 SLC1A2 SLC1A4 SLC22A14 SLC24A3 SLC37A1 SLC38A1 SLC4A7 SLCO3A1 SLIT1 SMAD3 SMAD7 SMO SOD3 SOHLH1 SORBS1 SORCS2 SOWAHA SOX12 SOX9 SP9 SPOCD1 SPRYD3 SPTBN4 SRSF5 SSBP3 SSPN ST3GAL3 ST8SIA3 STEAP1B STIL STPG1 STYK1 SUN2 SYCP2L SYNDIG1 SYNPO TAF12 TAFA2 TAFA5 TBX1 TCEA2 TDRD10 TEAD2 TECR TELO2 TENM2 TESPA1 TET3 TEX30 TFAP2D TFDP2 TGFB3 THSD4 TLE2 TLE6 TLN1 TMBIM6 TMC7 TMEFF2 TMEM121B TMEM131 TMEM163 TMEM177 TMEM185B TMEM229B TMEM259 TNFRSF8 TNK2 TNS1 TP53TG3 TPCN1 TPTE TRIM25 TRIM54 TRIP4 TRPM3 TSPAN4 TSR3 TSSK6 TTC34 TTC7B TTLL12 UBE4B UBLCP1 UMODL1 UNC13C UNC5B UNC80 UNKL VARS2 VAV2 VCF1 VEZT VIPR2 VTCN1 VWF WDFY1 WDR27 WDR82 XRCC3 XXYLT1 ZBTB16 ZBTB37 ZC3H3 ZEB2 ZFHX3 ZFPM1 ZFYVE21 ZFYVE9 ZGLP1 ZIC4 ZMIZ1 ZNF232 ZNF263 ZNF385D ZNF395 ZNF423 ZNF578 ZNF606 ZNF613 ZNF746 ZNF787 ZNF880 ZNF91 ZNRF3 ZPLD1 ZYG11A
Column: supp_tables_ddaa033.xlsx-supp_table_3-Unnamed_24
Caption: reads and provided coverage for 3.6 to 3.7 million CpG sites in each sample (**Supplementary Table 1**)  Click here for additional data file

Genes (125): ABCA3 ABLIM1 ADAP1 ALDH3A2 ARHGEF1 ASZ1 ATP13A2 AVPI1 BACH2 BCR C2CD4A CACNA1B CBLN2 CELF4 CENPF CHMP6 CMYA5 CNTN4 CNTNAP5 CRCP CRHR1 CSRNP1 CSTF1 CYTH1 DCXR DDO DHX40 DRAM1 EMP2 ERRFI1 ETS2 FAM169A FAM184B FAM228A FANK1 FGF11 FHL2 GLB1L GPR158 GPR78 GRM2 HACD4 HIF3A HOXD10 IFT80 INAVA IRX4 KAZALD1 KCNS2 KIAA0319L KLF14 LATS1 LCP2 MEAK7 MEIOC MMP15 MRPL38 MRPL44 MYF5 NALF1 NBPF8 NEFM NEURL1 NOSTRIN NR2F2 NT5C3B NT5DC1 NWD1 OPRL1 PAK4 PALM PBX1 PCDHA5 PHKG1 PITPNA PLXDC2 POU4F2 PRR35 PTPN2 PTPRN RAD52 RBFOX1 REEP4 RIPPLY3 ROBO2 RPS6KA1 RRP9 SHE SIM1 SLC16A1 SLC1A4 SLC37A1 SLC37A3 SMAD3 SMARCD1 SMU1 SNX33 SNX4 SPAG6 SQSTM1 STEAP1 STPG1 STRN4 SYT14 TAL1 TASOR TET3 TGIF2 THSD7A TMC7 TMEM131 TMEM179 TMEM220 TNS3 TP53TG3 TTC12 TWIST2 UNC13D USP6 VCAN ZIC4 ZIK1 ZNF534 ZNF595 ZYX
Column: supp_tables_ddaa033.xlsx-supp_table_3-Unnamed_25
Caption: reads and provided coverage for 3.6 to 3.7 million CpG sites in each sample (**Supplementary Table 1**)  Click here for additional data file

Genes (99): A2ML1 ADAM30 ADCY4 ADRA2A AMER2 ANKRD9 B9D1 CACNA1B CASKIN1 CASZ1 CATSPER1 CBY3 CCDC106 CD68 CELSR3 CMYA5 COL16A1 COL22A1 COL4A1 CRACDL CSPG5 DCHS2 DCTN1 DNAH3 ESRP1 EVX2 FAM124B FHL2 FOXD3 FOXD4 FOXD4L1 FOXD4L5 FZD10 GAS2L2 GATA6 GJD4 GPR62 GSDMD HAND2 HSPA2 IL17REL IL20RB IQCE ISG20 KCNA3 KCNA7 KCNG3 KCNK3 KCNS1 KLHDC8B LIMD1 LZTS3 MARCHF11 MEIS3 MFRP MIDEAS MLNR MN1 MST1 NBPF9 NEURL1 NEURL1B NHLRC1 NKX6-1 NKX6-2 OTUD7A PAX1 PCDHA13 PCDHA5 PCDHB12 PCDHGA5 PCDHGB1 PCDHGB5 PHACTR1 PTGS1 PTPRN RGS3 RUSC1 SAMD14 SERPIND1 SERPINF1 SHH SLC1A2 SOD3 SOHLH1 SOWAHA SPRYD3 SPTBN4 TCEA2 TELO2 TET3 TLE6 TMEM121B TSR3 VARS2 ZBTB37 ZFYVE21 ZNF263 ZYG11A
Column: supp_tables_ddaa033.xlsx-supp_table_3-Unnamed_26
Caption: reads and provided coverage for 3.6 to 3.7 million CpG sites in each sample (**Supplementary Table 1**)  Click here for additional data file

Genes (155): A2ML1 ACSF3 ADAM30 ADCY4 ADRA2A AMER2 AMZ1 ANKRD9 ASZ1 ATP5F1D B9D1 BTBD3 CACNA1B CASKIN1 CASZ1 CATSPER1 CBY3 CCDC106 CCNL2 CD68 CELF4 CELSR3 CLYBL CMYA5 COL16A1 COL22A1 COL4A1 CRACDL CSPG5 CYB561 DCHS2 DCTN1 DNAH3 EDNRA ESRP1 EVX2 FAIM2 FAM124B FAM131B FHL2 FIGNL2 FOXD3 FOXD4 FOXD4L1 FOXD4L5 FOXF1 FRAT2 FZD10 GAS2L2 GATA4 GATA6 GBGT1 GJD4 GPR62 GPR78 GRM2 GSDMD HAND2 HIF3A HSPA2 ID4 IL17REL IL20RB IQCE ISG20 KAZALD1 KCNA3 KCNA7 KCNG3 KCNIP3 KCNK3 KCNS1 KLHDC8B LIMD1 LMO1 LRRC27 LZTS3 MAPK8IP3 MARCHF11 MEIS3 MFRP MIDEAS MLNR MN1 MS4A15 MST1 MYF5 NBPF20 NEURL1 NEURL1B NHLRC1 NKX6-1 NKX6-2 NOSTRIN NR2F2 OPRL1 OTUD7A PAX1 PAX3 PCDHA13 PCDHA5 PCDHB12 PCDHGA5 PCDHGB1 PCDHGB5 PDLIM4 PEX5L PHACTR1 PHF21A PHKG1 PITX1 PLXDC2 PTGS1 PTPRN RAD52 RGS3 ROBO2 RUSC1 SAMD14 SDK1 SERPIND1 SERPINF1 SFRP1 SHH SLC1A2 SOD3 SOHLH1 SOWAHA SOX12 SOX9 SPRYD3 SPTBN4 STPG1 TAF12 TCEA2 TDRD10 TELO2 TET3 TFAP2D TLE6 TMC7 TMEM121B TMEM185B TP53TG3 TSR3 TSSK6 UNC5B UNKL VARS2 VAV2 ZBTB37 ZEB2 ZFYVE21 ZNF263 ZYG11A
Column: supp_tables_ddaa033.xlsx-supp_table_3-Unnamed_27
Caption: reads and provided coverage for 3.6 to 3.7 million CpG sites in each sample (**Supplementary Table 1**)  Click here for additional data file

Genes (436): ABCB9 ABHD14B ABLIM1 ABR ACACB ACE ACOX2 ADAMTS1 ADAP1 ADGRG1 ADGRL1 AGAP1 AHDC1 AK8 AKAP19 ANGPTL6 ANKRD30BL ANKRD34C ARHGAP15 ARHGAP22 ARHGAP26 ARHGEF2 ARHGEF37 ARMC3 ASH1L ASIC2 ATN1 AURKA AUTS2 B9D1 BABAM2 BACH1 BAIAP2L1 BATF BATF2 BCAS4 BIN1 BTBD3 BTNL9 C17orf58 CACFD1 CACNA1C CACNG8 CACTIN CAMKK1 CAP1 CAPN13 CAPZB CASZ1 CBFA2T3 CCDC57 CCNY CDH1 CDH15 CDH22 CDH23 CDH4 CELF4 CFAP300 CFAP77 CGNL1 CHD5 CHLSN CHMP6 CHRM3 CHST1 CHST11 CHST15 CIMIP6 CLSPN CLU CNGA3 CNNM3 CNTN4 CNTNAP2 COL11A2 COL18A1 COL22A1 COL23A1 COL26A1 CRHR1 CSMD1 CSRNP1 CTIF CTNNA2 CTTN CUEDC1 CYP4Z1 DAB2IP DAPK1 DCTN1 DCUN1D2 DDX54 DDX56 DEGS2 DHX32 DIS3L2 DLGAP1 DNAAF1 DNAH10 DNAJB4 DNAJC6 DOC2B DOK2 DPEP1 DPYS DRC1 DSCAML1 DTHD1 EFHB EGFR ELAVL3 ELL2 EPHA10 ERCC1 EYA2 FADS2 FAM131B FAM169A FAM178B FAM228A FGF18 FHAD1 FHL2 FKRP FOXA3 FOXP1 FUT3 GAK GALNS GALNT11 GALNT13 GALNT9 GALNTL6 GAS2L2 GATA4 GCSAML GLB1L GLIPR2 GLYCTK GNA14 GNAO1 GNG7 GPR78 GPRIN1 GRIA2 GSC2 GSDMD GSDME GSN GTF2IRD1 GUK1 HABP2 HHAT HIPK2 HNRNPA1L2 HPN HPS1 HS3ST3B1 HYCC2 IGF2BP2 IHO1 IL10RB IMMP2L INF2 INPP5D IP6K3 IQCE IQUB IRF2 IRF4 IRX2 IRX4 ISG20 ITGA11 ITPK1 JUP KCNA4 KCNAB2 KCND2 KCNJ1 KCNQ2 KCNQ4 LAG3 LCP2 LDLRAD3 LHPP LIMS1 LMCD1 LOXL4 LRRC27 LRRC31 LRRC4C LRRC75A LTBP1 LYPD2 MAJIN MAML3 MAN1C1 MAST3 MBTPS1 MCF2L MECOM MED12L MED19 MEGF6 MEIOC MEIS3 METTL24 MGAT4B MGLL MIPEP MKRN1 MLC1 MMP28 MOG MRI1 MSI2 MUC4 MYO5C NANOS3 NARS2 NCDN NCK2 NCOR1 NCOR2 NDUFS4 NECTIN2 NEURL1B NF2 NFIA NFIX NOD1 NOTCH1 NR2F2 NRG2 NRP1 NRXN2 NTRK2 NXPH1 OLFM2 OPRL1 OSBPL10 OSR1 PALM2AKAP2 PARP10 PARP3 PARVG PAX3 PAX9 PBX1 PCGF3 PDE1C PDGFB PDLIM4 PDXDC1 PDZD2 PFKP PHOX2B PI4KA PIEZO1 PIK3CD PLEKHF1 PLEKHG6 PLPP3 PNPLA1 PPARGC1B PPM1J PPM1K PPP1CB PPP2R2A PPT1 PRDM15 PRDM16 PRDM4 PREX1 PROS1 PRPH2 PRRT1 PSPH PTPRO PXDC1 RAB31 RAD51B RAI1 RALGDS RAMP1 RAP1GAP2 RARRES1 RASA4 RASA4B RASD2 RASGEF1C RASSF8 RBFOX1 RBP7 RBPMS RGS12 RGS20 RGS3 RHBDL3 RIN2 RIN3 RIPOR3 RND2 RNF11 RNF170 RNF220 ROBO2 ROBO3 RPGRIP1 RPS6KA2 RPTOR RRAGD RUBCN RXRA RYR1 SBNO2 SDCCAG8 SDK1 SEC14L5 SEMA6A SFMBT2 SH2D4B SHH SHISA4 SIPA1L3 SKP2 SLC12A5 SLC1A4 SLC22A14 SLC24A3 SLC37A1 SLC38A1 SLC4A7 SLCO3A1 SLIT1 SMAD3 SMAD7 SMO SORBS1 SORCS2 SP9 SPOCD1 SRSF5 SSBP3 SSPN ST3GAL3 ST8SIA3 STEAP1B STIL STPG1 STYK1 SUN2 SYCP2L SYNDIG1 SYNPO TAFA2 TAFA5 TBX1 TCEA2 TEAD2 TECR TENM2 TESPA1 TET3 TEX30 TFDP2 TGFB3 THSD4 TLE2 TLN1 TMBIM6 TMC7 TMEFF2 TMEM131 TMEM163 TMEM177 TMEM229B TMEM259 TNFRSF8 TNK2 TNS1 TPCN1 TPTE TRIM25 TRIM54 TRIP4 TRPM3 TSPAN4 TTC34 TTC7B TTLL12 UBE4B UBLCP1 UMODL1 UNC13C UNC5B UNC80 VAV2 VCF1 VEZT VIPR2 VTCN1 VWF WDFY1 WDR27 WDR82 XRCC3 XXYLT1 ZBTB16 ZBTB37 ZC3H3 ZEB2 ZFHX3 ZFPM1 ZFYVE21 ZFYVE9 ZGLP1 ZIC4 ZMIZ1 ZNF232 ZNF263 ZNF385D ZNF395 ZNF423 ZNF578 ZNF595 ZNF606 ZNF613 ZNF746 ZNF787 ZNF880 ZNF91 ZNRF3 ZPLD1
Column: supp_tables_ddaa033.xlsx-supp_table_3-Unnamed_28
Caption: reads and provided coverage for 3.6 to 3.7 million CpG sites in each sample (**Supplementary Table 1**)  Click here for additional data file

Genes (38): ADCY4 ASZ1 BTBD3 CSPG5 EDNRA FAM131B GATA4 GPR78 GRM2 HIF3A ID4 KAZALD1 MIDEAS MYF5 NBPF20 NOSTRIN NR2F2 OPRL1 PAX3 PEX5L PHKG1 PLXDC2 PTGS1 RAD52 ROBO2 SAMD14 SLC34A3 SOX9 SPTBN4 STPG1 TBX5 TDRD10 TFAP2D TMC7 TMEM185B VARS2 VAV2 ZYG11A
Column: supp_tables_ddaa033.xlsx-supp_table_3-Unnamed_29
Caption: reads and provided coverage for 3.6 to 3.7 million CpG sites in each sample (**Supplementary Table 1**)  Click here for additional data file

Genes (34): ACSF3 AMZ1 ATP5F1D CCNL2 CELF4 CLYBL CYB561 FAIM2 FAM124B FIGNL2 FOXF1 FRAT2 GBGT1 HAND2 KCNIP3 LMO1 LRRC27 MAPK8IP3 MS4A15 MST1 PAX1 PDLIM4 PHACTR1 PHF21A PITX1 RNF224 SDK1 SFRP1 SOX12 TAF12 TSSK6 UNC5B UNKL ZEB2
Column: supp_tables_ddaa033.xlsx-supp_table_3-Unnamed_30
Caption: reads and provided coverage for 3.6 to 3.7 million CpG sites in each sample (**Supplementary Table 1**)  Click here for additional data file

Genes (44): ABHD14B ACACB ACSF3 ADAMTS1 ARHGAP22 CASKIN1 CATSPER1 COL22A1 CRHR1 DNAJB4 ELAVL3 FHL2 FOXP1 GNG7 GPR62 GRM2 HSPA2 IQCE ISG20 KCNS1 LIMS1 LRRC4C MARCHF11 MCF2L MSI2 NECTIN2 NFIA OTUD7A PFKP PRPH2 RNF170 RXRA SFMBT2 SOX9 SSPN STPG1 TECR TMEM185B TPCN1 TRPM3 TSPAN4 ZFYVE21 ZNF385D ZNF423
Column: supp_tables_ddaa033.xlsx-supp_table_4-Unnamed_8
Caption: reads and provided coverage for 3.6 to 3.7 million CpG sites in each sample (**Supplementary Table 1**)  Click here for additional data file

Genes (10): CRHR1 DRAM1 ERRFI1 FHL2 GRM2 IFT80 LATS1 MMP15 NWD1 STPG1
Column: supp_tables_ddaa033.xlsx-supp_table_4-Unnamed_9
Caption: reads and provided coverage for 3.6 to 3.7 million CpG sites in each sample (**Supplementary Table 1**)  Click here for additional data file

Genes (97): ABCB9 ABLIM1 ADAP1 ADCY4 ALDH3A2 AMZ1 ARHGAP22 ARHGEF1 ARHGEF2 BACH2 BATF2 CATSPER1 CCNY CNN3 CNNM3 CTIF CUEDC1 CYTH1 DDO DHX40 DNAJB4 DRAM1 EPHA10 ERCC1 ETS2 FADS2 FAM169A FGF11 FHAD1 FOXO1 FOXP1 FRAT2 GLB1L GRM2 HHAT HNRNPA1L2 HPN IFT80 IRF4 ISG20 KCNA3 KCNS1 LATS1 LCP2 LIMS1 LRRC27 MAN1C1 MBTPS1 MCF2L MGLL MMP28 NCK2 NECTIN2 NFIA OTUD7A PARP3 PCDHGA10 PCDHGA2 PCDHGA4 PDXDC1 PDZD2 PEX5L PIK3CD PLEKHF1 PRDM15 PRDM4 PREX1 RGS3 RRAGD RXRA SARAF SFMBT2 SFRP1 SLC16A1 SLC1A4 SLC22A14 SMAD3 STYK1 SUN2 TAL1 TASOR TMBIM6 TMEM220 TMEM229B TP53TG3 UNC5B VARS2 WDR82 ZC3H3 ZFPM1 ZFYVE21 ZGLP1 ZIK1 ZNF385D ZNF395 ZNF718 ZNF91
Column: supp_tables_ddaa033.xlsx-supp_table_7-Unnamed_1
Caption: reads and provided coverage for 3.6 to 3.7 million CpG sites in each sample (**Supplementary Table 1**)  Click here for additional data file

Genes (101): ABR ACACB ACOX2 ADAMTS1 ADCY4 ARHGAP22 ATP5F1D BACH2 BCAS4 C2CD4A CAPZB CASKIN1 CBLN2 CCDC57 CDH22 CDH4 CHLSN CHST1 CHST11 CMYA5 COL23A1 COL26A1 CRACDL CRHR1 CUEDC1 DPEP1 DTHD1 EFHB ERCC1 ETS2 FADS2 GAS2L2 GNG7 HABP2 HIPK2 ID4 IL20RB IRF2 KCNA7 KLHDC8B LATS1 LCP2 LDLRAD3 LIMD1 LMCD1 LMO1 LRRC27 LRRC4C LYPD2 MCF2L MEAK7 MEIS3 METTL24 MIPEP MLC1 MRPL44 MS4A15 MSI2 NARS2 NECTIN2 NT5DC1 NTRK2 PCGF3 PDLIM4 PLPP3 PPARGC1B PPT1 PRDM16 PXDC1 RAB31 RALGDS RARRES1 RASD2 RPGRIP1 SAMD14 SERPINF1 SIPA1L3 SLC24A3 SMAD3 SORCS2 SPRYD3 SSPN ST3GAL3 SUN2 TENM2 TESPA1 TET3 THSD7A TMBIM6 TMEM163 TMEM185B TNS1 TTC7B UNC5B VARS2 VCF1 VTCN1 ZBTB16 ZMIZ1 ZNF385D ZNRF3
Column: supp_tables_ddaa033.xlsx-supp_table_8-Unnamed_13
Caption: reads and provided coverage for 3.6 to 3.7 million CpG sites in each sample (**Supplementary Table 1**)  Click here for additional data file

Paper: PMC7206852 (part 3 of 3)
